Paper: PMC6588017
Source: Rummagene, which extracts columns of genes from supplementary tables. Genes are given as human symbols even where the study used another organism, and not in the table's order.

Column: PATH-247-123-s013.xlsx-Supplementary_Table_5-Unnamed_1
Caption: of individual metastatic lesion (m) sequenced per case is indicated. See supplementary material, Figure **S5**  Table S5. Somatic gene copy‐number alterations identified in matched tumour/metastatic specimens by targeted sequencing of 409 genes  Click here for additional data file
Genes (171): ACTA2 ADGRA2 ADGRL3 AFF1 AKT2 APC ATF1 ATM AURKA AURKB AXL BAP1 BCL11B BCL3 BCL6 BCR BIRC2 BIRC3 BIRC5 BIVM-ERCC5 BLM BLNK BMPR1A BRD3 BRIP1 BUB1B CARD11 CBL CCNE1 CD79A CD79B CDC73 CDK4 CDK8 CEBPA CHEK1 CHEK2 CIC COL1A1 CRKL CRTC1 CSF1R CTNNA1 CYP2C19 CYP2D6 DDIT3 DST EP300 ERBB2 ERBB3 ERCC1 ERCC2 ETS1 ETV1 ETV4 FAS FBXW7 FGFR1 FGFR2 FGFR4 FLCN FLI1 FLT1 FLT3 FLT4 FN1 FOXO1 FZR1 G6PD GDNF GNA11 GNAS GUCY1A2 HLF HNF1A HRAS IDH2 IGF1R IGF2 IL2 IL21R IL6ST IL7R IRS2 ITGB2 ITGB3 JAK3 KAT6B KDR KEAP1 KIT KMT2A KNL1 LAMP1 LIFR LPP LTF LTK MAML2 MAP2K1 MAP2K2 MAP2K4 MAPK1 MAPK8 MARK4 MDM2 MN1 MRE11 MTRR MYH11 MYH9 NCOA4 NF2 NFKB1 NFKB2 NLRP1 NOTCH1 NPM1 NSD1 NTRK3 NUP98 PAK6 PBRM1 PDGFB PDGFRA PDGFRB PER1 PGAP3 PIK3CD PIK3R1 PIK3R2 PLEKHG5 PML PMS2 PPP2R1A PRKAR1A PTEN PTPN11 RAD50 RALGDS RARA RB1 RET RNF213 RRM1 SDHA SDHD SETD2 SMAD4 SMARCA4 SMARCB1 SMUG1 SNAPC5 SOX2 SRC STK11 SUFU SYNE1 TCF12 TCF3 TCF7L2 TET1 TET2 TGM7 THBS1 TIMP3 TLX1 TNFRSF14 TP53 TSC2 UGT1A1
